Paper: PMC7504075
Source: Rummagene, which extracts columns of genes from supplementary tables. Genes are given as human symbols even where the study used another organism, and not in the table's order.

Column: ijms-21-06110.nxml--Primer
Caption: 2−(ΔCt) The primers used for the detection of the various genes are indicated in **Table 1**  Primers used for Quantitative PCRHPRTRANKLDC-STAMPv-ATPase(d2)OPGCXCL12TRAcP
Genes (5): ACP5, CXCL12, HPRT1, TNFRSF11B, TNFSF11
